Paper: PMC12031950
Source: Rummagene, which extracts columns of genes from supplementary tables. Genes are given as human symbols even where the study used another organism, and not in the table's order.

Column: 277_2025_Article_6231.nxml-Table_4-Unnamed_0
Genes (6): CD22 CD200 FCER2 CD5 SPN CD19

Column: 277_2025_Article_6231.nxml-Table_9-Marker
Genes (7): CD200 CD22 CD5 FCER2 SPN MS4A1 CD19
